Paper: PMC12235707
Gene lists read by software from the paper's tables and supplementary files (Rummagene). Names were converted to human gene symbols, whatever the organism studied; row order is not kept.

Column: pr5c00152_si_001.xlsx-Sheet1-Unnamed_2
Genes (861): A1BG, A2M, ABI1, ABI3BP, ABLIM1, ACAA2, ACADM, ACAN, ACAT1, ACO2, ACP1, ACSS2, ACTA1, ACTB, ACTBL2, ACTG2, ACTN1, ACTN2, ACTN4, ADH1B, ADH1C, ADH4, ADH5, ADIRF, AEBP1, AGRN, AHNAK, AHNAK2, AHSG, AIDA, AIF1L, AIFM1, AK1, AK2, AK3, AK4, AKAP12, AKR1B1, AKR1C3, ALB, ALDH1A1, ALDH1B1, ALDH2, ALDH9A1, ALDOA, ALDOC, ALYREF, AMBP, ANG, ANK1, ANP32A, ANXA1, ANXA11, ANXA2, ANXA4, ANXA5, ANXA6, AOC3, APCS, APOA1, APOA2, APOA4, APOB, APOC1, APOC3, APOD, APOE, APOH, APOL1, APRT, ARHGDIA, ARHGDIB, ARPC1B, ARPC2, ARPC3, ARPC5, ARPC5L, ASPN, ATP5F1A, ATP5F1B, ATP5F1C, ATP5F1D, ATP5ME, ATP5PD, ATP5PF, ATP5PO, AZGP1, B2M, BANF1, BASP1, BCAM, BGN, BLVRB, C1QA, C1QB, C1QBP, C1QC, C1R, C1S, C3, C4A, C4B, C4BPA, C5, C6, C7, C8A, C8B, C9, CA1, CA2, CALD1, CALM1, CALR, CALU, CANX, CAP1, CAPNS1, CAPZA1, CAPZA2, CAPZB, CAST, CAT, CAV1, CAVIN1, CAVIN2, CAVIN3, CBR1, CBX3, CCT2, CCT5, CD34, CD44, CD59, CD5L, CDH13, CES1, CFB, CFD, CFH, CFHR1, CFHR5, CFI, CFL1, CFL2, CHCHD3, CHMP2A, CHMP3, CHMP4B, CIRBP, CKAP4, CKB, CKM, CKMT1A, CLEC3B, CLIC4, CLTA, CLTB, CLU, CMA1, CMPK1, CNDP2, CNN1, CNN2, CNN3, CNPY2, COL10A1, COL12A1, COL14A1, COL15A1, COL16A1, COL18A1, COL1A1, COL1A2, COL21A1, COL24A1, COL28A1, COL2A1, COL3A1, COL4A1, COL4A2, COL4A3, COL4A5, COL5A1, COL5A2, COL5A3, COL6A1, COL6A2, COL6A3, COL6A6, COL7A1, COL8A1, COL8A2, COMP, CORO1A, CORO1B, CORO1C, COX4I1, COX5A, COX5B, COX6B1, COX6C, CP, CRIP1, CRIP2, CRK, CRTAC1, CRYAB, CRYZ, CS, CSPG4, CSRP1, CSRP2, CSTB, CTSB, CTSD, CTSG, CTSZ, CTTN, CUTA, CYB5A, CYB5R3, CYCS, CYFIP2, CZIB, DAG1, DBI, DBN1, DCN, DCTN2, DDAH1, DDAH2, DDT, DDX1, DDX17, DECR1, DEFA1, DES, DHX9, DLD, DLST, DMD, DNAJB1, DPT, DPYSL2, DPYSL3, DSC2, DSP, DSTN, DUSP3, DYNLRB1, ECH1, ECHS1, ECM1, EEA1, EEF1A1, EEF1B2, EEF1D, EEF2, EFEMP1, EHD1, EHD2, EIF2S1, EIF4A1, EIF4H, EIF5A, ELAVL1, ELN, EMILIN1, EMILIN2, ENAH, ENO1, ENO2, ENO3, EPB41L2, EPB41L3, ERP29, ERP44, ETFA, ETFB, EZR, F10, F12, F13A1, F2, F9, FABP1, FABP3, FABP4, FABP5, FASN, FAU, FBLN1, FBLN2, FBLN5, FBN1, FCN3, FERMT2, FGA, FGB, FGF2, FGG, FHL1, FHL2, FKBP1A, FKBP2, FKBP3, FLNA, FLNB, FLNC, FMOD, FN1, FSCN1, FTH1, FTL, FUS, G6PD, GANAB, GAPDH, GAS6, GC, GDI2, GLO1, GLUD1, GNB1, GNB2, GNG12, GOT1, GPI, GPX1, GPX3, GRB2, GSN, GSR, GSTO1, GSTP1, H1-0, H1-10, H1-5, H2AC20, H2AC21, H2AZ2, H3-7, H4C1, HADH, HADHA, HADHB, HAGH, HAPLN1, HBA1, HBB, HBD, HDGF, HDGFL3, HEBP1, HEBP2, HIBADH, HINT1, HINT2, HLA-A, HLA-B, HLA-DRB1, HMCN1, HMGB1, HMGB2, HNRNPA1, HNRNPA2B1, HNRNPA3, HNRNPAB, HNRNPC, HNRNPD, HNRNPH1, HNRNPH3, HNRNPK, HNRNPL, HNRNPM, HNRNPR, HNRNPU, HP, HP1BP3, HPX, HRG, HSDL2, HSP90AA1, HSP90AB1, HSP90B1, HSPA1A, HSPA2, HSPA5, HSPA8, HSPA9, HSPB1, HSPB6, HSPB7, HSPD1, HSPE1, HSPG2, HTRA1, HYOU1, IDH1, IGFBP7, ILK, IMMT, IMPDH2, IQGAP1, ITGA1, ITGB1, ITIH1, ITIH2, ITIH4, ITIH5, JCHAIN, KANK2, KGD4, KIF5B, KNG1, KRT1, KRT10, KRT16, KRT17, KRT18, KRT19, KRT2, KRT31, KRT34, KRT6A, KRT6B, KRT8, KRT85, KRT9, KTN1, LAMA2, LAMA4, LAMA5, LAMB1, LAMB2, LAMC1, LAMP1, LAP3, LASP1, LDB3, LDHA, LDHB, LGALS1, LGALS3, LGALS3BP, LHPP, LIMS1, LMCD1, LMNA, LMNB1, LMNB2, LMOD1, LOC102724023, LPP, LRG1, LRP1, LRPAP1, LRRC47, LTBP1, LTBP2, LTBP4, LTF, LUM, LYZ, MACROH2A1, MANF, MAP1B, MAP1LC3A, MAP4, MARCKS, MB, MCAM, MDH1, MDH2, MECP2, MESD, MFAP4, MFAP5, MFGE8, MGP, MIF, MMRN2, MSN, MTPN, MUSTN1, MVP, MYDGF, MYH10, MYH11, MYH2, MYH7, MYH9, MYL1, MYL2, MYL3, MYL4, MYL6, MYL9, MYLK, MYO1C, NACA, NAP1L1, NAP1L4, NDUFA5, NDUFA6, NDUFA7, NDUFA8, NDUFB10, NDUFS4, NDUFS6, NDUFV2, NEDD8, NENF, NES, NEXN, NID1, NID2, NME1, NME2, NNT, NONO, NPM1, NSFL1C, NT5C, NUCB1, NUCB2, NUCKS1, NUCLEOLIN, OGN, OLFML1, OLFML3, ORM1, ORM2, OXCT1, P4HB, PA2G4, PABPC1, PACSIN2, PAFAH1B1, PALLD, PALM, PALM2AKAP2, PARK7, PC, PCBD1, PCBP1, PCMT1, PCOLCE, PDAP1, PDHA1, PDHB, PDIA3, PDIA4, PDIA5, PDIA6, PDLIM1, PDLIM3, PDLIM4, PDLIM5, PDLIM7, PEA15, PEBP1, PFDN1, PFDN6, PFN1, PFN2, PGAM1, PGK1, PGLYRP2, PGM1, PHB1, PHB2, PHPT1, PKM, PLA2G2A, PLEC, PLG, PLIN1, PLIN3, PLIN4, PLS3, PODN, POSTN, PPA1, PPA2, PPBP, PPIA, PPIB, PPM1F, PPP1R12A, PPP1R14A, PPP1R7, PPP2R2A, PRDX1, PRDX2, PRDX4, PRDX5, PRDX6, PRELP, PRKAR1A, PRKAR2A, PRKAR2B, PRKCSH, PROS1, PRPH, PSAP, PSMA1, PSMA4, PSMA6, PSMA7, PSMC2, PSMC3, PSMD10, PSMD9, PTBP1, PTGDS, PTGES3, PTPN11, PURA, PURB, PYGB, RAB7A, RACK1, RAD23B, RALY, RAN, RANBP1, RBM3, RBMX, RBP4, RCN1, RCN2, RCN3, RGN, RHOA, RNASE4, RNH1, RPL10, RPL11, RPL12, RPL13, RPL14, RPL15, RPL17, RPL18, RPL18A, RPL19, RPL21, RPL22, RPL23, RPL23A, RPL24, RPL26, RPL27, RPL27A, RPL28, RPL3, RPL30, RPL31, RPL32, RPL34, RPL35, RPL35A, RPL36, RPL38, RPL4, RPL5, RPL6, RPL7A, RPL8, RPL9, RPLP0, RPLP1, RPLP2, RPN1, RPS10, RPS11, RPS12, RPS13, RPS14, RPS15, RPS16, RPS17, RPS18, RPS19, RPS2, RPS20, RPS21, RPS23, RPS24, RPS25, RPS26, RPS27, RPS28, RPS3, RPS3A, RPS4X, RPS6, RPS7, RPS8, RPSA, RRAS, RRBP1, RSU1, RTCB, RTN4, RUVBL1, S100A10, S100A11, S100A13, S100A4, S100A6, S100A7, S100A9, SAMHD1, SBDS, SBSPON, SCP2, SDHA, SDHB, SELENBP1, SEPTIN11, SEPTIN2, SEPTIN7, SEPTIN8, SERBP1, SERPINA1, SERPINA3, SERPINA4, SERPINB1, SERPINB6, SERPINC1, SERPINF1, SERPINF2, SERPING1, SERPINH1, SET, SFPQ, SH3BGRL, SH3BGRL3, SMTN, SNCA, SNCG, SNRPD2, SNRPD3, SNRPG, SNTB2, SNX12, SNX3, SOD1, SOD2, SOD3, SORBS1, SORBS2, SORBS3, SPARCL1, SPON1, SPP2, SPTA1, SPTAN1, SPTB, SPTBN1, SRI, SRP14, SRSF3, SRSF7, SSBP1, ST13, STIP1, STUB1, SUB1, SUCLG1, SUMF2, SUSD2, SVIL, SYNCRIP, SYNM, SYNPO2, TAGLN, TAGLN2, TALDO1, TARDBP, TBCA, TBCB, TF, TFAM, TGFB1, TGFB1I1, TGFBI, TGM2, THBS1, THBS2, TIMP3, TINAGL1, TJP1, TKT, TLN1, TMEM109, TMOD1, TMOD2, TMOD3, TMSB10, TMSB4X, TNC, TNNT2, TNS1, TNXB, TPD52L2, TPI1, TPM1, TPM2, TPM3, TPM4, TPSAB1, TPT1, TTR, TUBA1A, TUBA4A, TUBB, TUBB3, TUBB4A, TUBB6, TUFM, TWF2, TXN, TXNDC12, TXNDC17, TXNDC5, TXNL1, UBA52, UBE2L3, UBE2N, UCHL1, UFM1, UGP2, UQCRB, UQCRC1, UQCRC2, UQCRFS1, VAPA, VASP, VCAN, VCL, VCP, VDAC1, VDAC2, VDAC3, VIM, VTN, VWA1, WDR1, XRCC6, YBX1, YWHAB, YWHAE, YWHAG, YWHAH, YWHAQ, YWHAZ, ZYX
